Source: Rummagene, which extracts columns of genes from supplementary tables. Genes are given as human symbols even where the study used another organism, and not in the table's order.

Genes (121): GJA1 RAN SEMA3C MMP2 PROS1 IGFBP3 ID4 CSRP1 TP63 CXCL14 IFITM2 GEM KRT17 LMOD1 RBP1 HTRA1 COL7A1 LTBP2 PLXDC2 OSR1 HSPG2 TMEM47 BMP7 LGALS7B ACTA2 TPST1 ACTN1 RCN3 PDPN GAS1 RBBP7 TUBB6 FBLIM1 AXL CNN2 CFL1 LUZP1 EGR2 ARC FLT3LG PPP1R14A ANTXR1 PDLIM7 TAGLN EMB APOE FST ITGB1 LGALS1 PLTP BGN ODC1 TUBA1A TIMP3 PHLDA3 TGFB1I1 CCND2 SERPINH1 LGALS7 COL4A2 MYH11 FMOD SPHK1 LAMB1 TRIM29 ADAMTS1 SFN KRT14 PTPRE CDH3 SMTN DLL1 VIM CNN1 NEXN IGFBP2 MYLK TSHZ2 LAMA3 MME COL4A1 PRNP OXTR IRX4 AEBP1 PARD6G MATN2 CPNE8 MOXD1 PMP22 ACTG2 ATP2A2 FHOD3 SLC1A5 COL18A1 PALLD CAV1 THBS1 COL14A1 AMOTL1 POSTN PERP IGFBP7 SYNM COL16A1 DKK3 IL17B PDLIM4 EIF5A DPYSL3 YBX1 PPP1R12A JAG1 NBL1 LAMB3 ICAM1 PFN1 SPARC KRT5 HNRNPA2B1 MYL9
Column: 42003_2021_2201_MOESM4_ESM.xlsx-Supplementary_Data_10-Unnamed_2
Caption: from the embryo, neonate, puberty, and pregnancy were identified in a public database (Fig. **1**)  Supplementary Data 1–11

Genes (824): GYPC PSMD14 SCG5 SRSF2 CTNNB1 PNRC1 BEX3 HSP90AB1 ARHGDIA GLT8D2 LSM2 PGM1 PRMT1 RPL10A PLCH2 SLC38A1 DMKN EIF3F HADHB MRGPRX3 PPIA CALU MED10 ITGA6 ROBO3 MRPS17 IP6K2 LDHA SRPX FGF1 ZYX SELENOM SGK1 PXN LIX1L CIBAR1 RPS25 RPS3 TWIST2 CIAO2B BICC1 NPPC GHR TNFRSF12A PLS3 JAM3 PTK7 ISY1 SMARCD1 EIF2AK4 HTR2A EGFLAM ACTG1 IL4R FBLN7 TUBA1B FABP5 EIF4H AKAP12 COPZ2 DZIP1 FBXO17 JAM2 PSMB2 MAP7D3 RHBDL1 RAB13 BEX5 LARP6 PRAF2 CCDC80 SIRPA ID1 LY6K TCEAL2 NDN CISD1 SLC2A9 MXRA5 ARHGEF35 EIF3I S100A2 PAK6 ID3 LHFPL6 TUBB2A ADH5 ADAMTS2 IGFBP4 B4GALNT1 GALNT5 ITM2A UPP1 C8orf88 PKD2 TXN EIF4A1 LIMD2 SLC39A13 TMTC1 HMGB1 HSD17B1 SYNPO2 FMNL3 GPX7 IL27RA MAGEH1 PMEPA1 PSMA1 APOBEC3G NEK1 ATP2B1 KIRREL1 S100A11 COL4A6 THY1 NKD2 APRT TPM4 ARHGAP25 SACK1B ABCC3 FSCN1 CD59 PITHD1 ULBP2 PCMT1 SERPING1 NGFR PDLIM3 ADARB1 SLCO3A1 RILP VSNL1 CDC42EP3 MGAT1 CAVIN1 CD44 A2M CES1 SULF1 CRYAB SOSTDC1 CLXN NBDY CRIP2 SLC25A28 LAYN FOSL1 FUOM PTGES3 ITGB3 CD79B IL11RA IL24 TGFBI LTBP4 BHLHE41 SERPINF1 GAPDH RASSF9 TCF7 KLC3 ZNF503 TSKU TIMP2 PSMD8 LIMA1 TUBA4A SELENOK HINT1 VCP MYH9 FBXO2 FAM89B MPZL2 EMP2 ADORA2B HACD1 SH3BGRL3 MT1F SGCE CAP1 CALHM2 ARHGAP23 APOC1 CLDND1 PCBP4 LAMA1 ARMCX1 DEXI SLC7A11 BRINP1 TESC SGCB GLIPR1 OST4 PSMD11 OBSL1 AOPEP TANGO6 GPNMB RABAC1 TIMP1 MRC2 SSR3 MT2A GPSM1 PLEKHO1 LEMD1 IRF6 LURAP1 FKBP11 BNC1 ELK3 ADAM17 TACC1 ARPC5 BIRC2 HNRNPM EMILIN1 NDUFS5 CD81 CD109 WDR41 PDE1C NDUFA11 FNDC4 MMP14 SHISA5 SLC27A6 CALM3 DGUOK MT1E NRCAM HBEGF SETBP1 BTBD10 LAMC2 PTTG1 C1QTNF4 FCHO1 ARF5 STAC YWHAQ CD63 EGR1 ISLR FOXC2 SNX7 RCBTB2 TP53AIP1 SNN NNMT RASSF8 MRPS6 TCEAL9 PHLDB1 RNF175 PCSK1N ANKRD35 MYO1B TSHZ3 SMIM3 ITPRIP CCT7 TMSB10 PSAP ANXA8 SLC35F3 LIMS2 FDX1 TSPAN4 LYRM4 NTF3 GPC6 SLC16A1 RUBCNL MAMDC2 CFAP95 CDK2AP2 ARPC2 ENTPD2 MARCKS N4BP2L1 ITGA3 KRT6B S100A10 ATRN SLC16A7 IRX1 GSTP1 PGAP4 GCLM FBL DRAXIN C12orf57 CDCA7 RPS6KA1 ARL4D TLE4 RPS28 AMIGO2 TSLP PPIB EPDR1 TCEAL7 UNC5C RFLNB MCAM FTL G0S2 SQSTM1 CYP27B1 BZW2 SNCG SCPEP1 AP1S2 MAPRE3 ST8SIA2 PODNL1 RPL28 MED21 JAG2 RCSD1 ADAMTS5 PRXL2C CCDC184 INAVA RB1CC1 CTSZ CYBRD1 MMP3 SLC12A4 PPFIBP1 MTRFR LOXL2 PLEKHM1 WNT5B SESN3 NPC2 CDK4 TUBB2B NSG1 HSPA5 RPL32 EXT1 GALNT14 EID1 TMEM200A HEG1 ZDHHC3 BEX4 EDIL3 NFASC SV2A ARG2 CAVIN3 ADGRG1 EIF5 PIP4P2 NUDT11 DNAAF9 CLDN11 NEFM PLAU RPS6KA5 INKA1 RGS3 ERG HMGA2 THSD1 ITGA1 SPP1 MARVELD1 CASP1 CPQ KDSR PAMR1 SLC39A14 CD200 SLC9B2 SERPINF2 SLC25A6 MIA RPS7 C1S CCL2 USP31 EGFR TMED9 PCNX1 MSC PLOD3 ESD GSTO1 IL33 PTMS COL6A1 TAGLN2 SLIT3 ANO1 CTSL FLRT2 ACTR3 GAS6 SUN2 MGST3 SNCA BST2 BLVRA CCDC8 TUSC3 TAFA3 FAAP20 STMP1 FJX1 PLAT COL6A2 PGAM1 ARSI NRP2 EHD4 PFDN2 CPE MLLT11 NOTCH4 NETO2 SLC17A9 SERINC2 ARL13B RPL39 SMIM24 ARHGAP24 GPR161 DUSP11 RETREG1 AAK1 TLN1 ECRG4 QRFPR ECHDC3 PRMT2 C6orf141 SEC14L2 FBXO32 SPARCL1 LRIG3 CAPN11 YBX3 RNH1 TRIM47 FAT2 MARK1 MAF RAB38 TXNDC17 RASIP1 BOC PPP1R14C KCTD17 C1R ZNF385D PTN BAG3 S1PR5 NTF4 ARL6IP6 ARL4A EVA1A TRMT112 RPL30 CALR RACK1 ASB2 BMP2 DUSP6 KLF7 HSP90B1 GNB4 CADM4 CMIP DUSP9 ABCB1 MAD2L2 PPP1R13L ECI2 TENM2 HTRA2 PALMD RPS21 FXYD6 TMEM255B SLC27A3 MICAL2 MTSS1 STMN1 FER EFNB3 HRAS DAB2 PALM2AKAP2 FKBP1B COX7A1 CEBPD FOXP1 UCHL1 SDC3 GPX2 MIMS2 PLP2 LZTS1 ADTRP TNS4 HLA-DPB1 ANXA5 SOCS2 SERPINE2 SERPINE1 LPAR6 LOXL1 SPOCD1 S100A14 TMEM237 IL20 IFI16 PDLIM1 ANKRD65 PDIA6 RARRES2 MXRA8 DSG3 IGFBP6 APOBEC3C MPZL1 ETV5 TMX4 EXT2 SVIL CTSC CAV2 CALML3 P3H2 ALOX15B RCN2 IFI27L2 RRAS2 KCNN4 ARMCX2 SERBP1 CREB5 STMN3 FERMT1 ITGA2 SYNE1 DENND2C KIZ GRP RPS24 ITM2B KLHL13 NRG1 NFE2L2 IGSF9 ORAI3 PELO CREG1 DDX5 FZD7 HAPLN3 CNBP TNNT1 RBM8A STAR IKBIP CD151 TRAF1 DST RASSF10 ELOVL4 CCM2 LMAN1 TPD52L2 TPM2 FGFR1 SOBP IL17RD FNDC3B FHL3 ACOT7 C14orf132 CHIC2 RGS12 SBSPON LAPTM4A FGF2 TMEM43 CSF3 PAK5 PKM KCNMB1 GCK AFAP1L2 RECQL RPLP1 ANXA8L1 SVBP TFPI2 CDIP1 PLAC9 CD70 DLK2 AKR1B1 MRPL36 RAB34 NECTIN1 VASP LARGE2 PDGFA PLA2G4A CLIC4 SLC29A1 SEMA5A GPC1 EHD3 HYCC1 MTHFD2 PLEK2 PGF COL17A1 CBR1 FEZ1 SDK2 CCDC28B CSRP2 NUPR1 CLIC3 STON2 BLOC1S2 IER3 NPM3 MAP1A CORO1A SAA1 NES FAT1 PRPSAP1 ENO1 TPST2 MANF REEP2 CRELD2 LRP1 C1QTNF12 DSE IFNGR1 MAP4 NUDT14 NQO1 ARHGEF40 CD40 RYR1 CDCA4 MTMR11 TCEAL5 MAOB PSMB1 KRT32 SCARF2 HOMER3 MSN NCF1 MED28 JUNB GLS PPP2R2B ITGB4 PSMB7 RRAGA CD1D EMP3 SDC2 COMMD6 MZT2B MFSD2A SLC20A1 DUSP7 LBH DRAP1 WWTR1 MED30 SHISA4 CARD19 COL8A2 ERCC1 S100A16 PROCR CNIH4 MT1M CDH13 PLD3 BCL7C DSC3 VKORC1 RSPH9 IL1B MAP1B MRPL51 ETS2 SF3B6 LSM7 MYL12A IRX2 PPP1R18 MRFAP1 CLMP CCDC74A CALD1 INPP1 CAMK2B STK17A NPW POPDC3 MZT2A SHC1 ACTN4 ALDH3A2 LCP1 UQCRC1 ANKH HNRNPAB MFGE8 ADIRF PTPRZ1 IFITM10 SYT1 MYL12B MSRB3 PSMD2 NREP SNRPD2 ITGB6 NTRK2 FKBP10 CLIP3 PLEKHA5 PLPP1 LCA5 CLEC11A PIK3R1 GRB14 PRDX6 MYC SPRY2 FHL2 NXN CHI3L1 MDFI FYN DRC11 PLEKHA4 ARFRP1 MPC2 MT1G KLC1 SNRPF COL4A5 F3 PAK3 SLC2A1 BLCAP ZNF846 ZC2HC1A EHD2 PRRX1 CAPS TMEM98 WDR54 FKBP1A SLC22A17 GPR176 TXNDC15 HAS3 PRSS21 EFEMP1 MT1X SLC27A1 CMTM3 RBMS3 AKIRIN2 SSPN FHL1 GOLIM4 RBBP8 CCDC88A C2orf81 DZIP1L TNC SERPINB5 KCNMA1 PLEC SPMIP8 FAS GNG11 GLRX3 KCNK17 IGSF8 FBLN1 PCYT1B GPR87 MAP4K4 TRABD2B APOD ADAMTS9 PDCD5 PPM1N SAMD5 LPCAT2 SRM RBMS1 CD82 MT1A EFNB1 SH3PXD2A
Column: 42003_2021_2201_MOESM4_ESM.xlsx-Supplementary_Data_10-Unnamed_3
Caption: from the embryo, neonate, puberty, and pregnancy were identified in a public database (Fig. **1**)  Supplementary Data 1–11

Genes (88): MICOS10-NBL1 SPON2 LMO4 CDA DSTN EIF4G2 CKB SOCS3 KCTD4 VWA1 DPYSL2 LMO1 SET MIF DEK PLA2G7 RASL12 CHADL SLPI ARL4C SH3BGRL COL9A3 NOP58 ILK PPIC GJB3 ATP1A1 SFRP1 ASPH MYL6 EMID1 PCDH7 FSTL1 TUBB ALDH2 NUCLEOLIN PTPN14 LHFPL6 KITLG APP RTN1 AK1 KRT15 BDNF OAZ1 MARCKSL1 RBPMS HSP90AA1 PBXIP1 CEBPB SCN7A CRISPLD2 MGP NPM1 RSU1 TSC22D1 COTL1 TES COL12A1 NFIX SLC25A4 BOK KRT23 TGFBR3 FRMD6 COL9A2 PRR7 DEGS1 APLP2 MDK CADM1 RUNX1 ZFP36L1 CXCL12 IFITM3 ALPL TNS1 EPAS1 TFAP2C C1orf21 OXCT1 HSPB1 TIPARP DYNLL1 PRSS23 WNT10A ATXN1 WIF1
Column: 42003_2021_2201_MOESM4_ESM.xlsx-Supplementary_Data_10-Unnamed_4
Caption: from the embryo, neonate, puberty, and pregnancy were identified in a public database (Fig. **1**)  Supplementary Data 1–11

Genes (100): EHF LTF SMPDL3A CXCL3 CSTB CLDN7 PEA15 RPL21 CELF2 RBM47 SPNS2 RHOV ANPEP KLF5 CD55 ELF3 CD14 TMBIM6 RPS13 RPS6 CDK6 MYO6 SDCBP MUC15 LIPH NDRG1 MAL2 RHPN2 EIF3H RPS29 KCNN4 RPS19 CEACAM1 LYN CLDN3 C3 PABPC1 RPL35A STX3 PRSS8 KRT19 RPS16 KIT RPS27A RPL13 RPL24 CLDN4 TNFAIP2 FTL KLK11 VPS37B SORBS2 RPL19 OCLN RPL7 RPS15 RPL31 ATP6V1B2 ATP6V1B1 RPL18 KCNK5 KLF6 GJB2 ABHD5 NHERF1 DAPP1 RPL9 RPL14 PHLDA1 FOXI1 LCN2 SLC5A1 ARRDC4 PIM1 RPS12 KLK10 RPL15 RPL38 NCALD RPS17 FAU CGN ARHGAP27 RPL26 STK40 LGALS3 RPL22 SLC28A3 FOLR1 FOXC1 BARX2 ANXA1 ALDH1A3 EPCAM KRT18 PDZK1IP1 CLTA CLDN1 ACSL1 NFKBIZ
Column: 42003_2021_2201_MOESM4_ESM.xlsx-Supplementary_Data_10-Unnamed_5
Caption: from the embryo, neonate, puberty, and pregnancy were identified in a public database (Fig. **1**)  Supplementary Data 1–11

Genes (363): SCGB2A2 FABP7 RARRES1 VNN1 HMGA1 MYO5B SAA1 NR2F2 GLRX SLC26A2 CMPK1 CLDN8 TJP2 LRATD2 SMCO4 HLA-DRA RGS2 NCK1 CST6 TMEM45A CX3CL1 AIMP1 AKR1C3 PELI1 CMTM8 GABRP DNTTIP1 PLPP2 LRIF1 ADORA1 TCIRG1 PODXL PLLP SPTSSA MAP1LC3B KRT80 S100A9 TGFA RAB24 EIF1AX PFDN2 DRC9 PRSS22 TSC22D1 GADD45B EMP1 UAP1 MMP7 USP53 SLC25A33 SLCO4A1 RPS3A CNN3 CHCHD2 SLC34A2 H4C8 UBE2J1 ITGB8 KLK8 MIS12 H1-2 RNF114 ADAM9 HSP90AA1 EFNB2 UFM1 CYP24A1 SERP1 H2BC21 C15orf62 PRELID1 CXCL17 CCL28 KRT15 ZNF33B HLA-DRB1 CYYR1 CDC26 ADGRF1 CYP1A1 PRDM1 MTCH1 TAX1BP1 SAV1 RASAL1 TPD52L1 FUT3 CLDN12 SNORC CEBPG PLEKHS1 MBP CYB5R2 HEBP2 OLFM4 CPA4 DUSP14 RCAN1 S100A7 SAA2 TOM1 ATF4 SOX10 SOX9 TRIM2 H2AC8 PLSCR1 EIF4A2 KRT81 POLDIP3 PMAIP1 RMND5A IGFBP3 PGCKA1 GCHFR FAM3C SERPINB7 PROM1 BBOX1 CD163L1 H1-0 SMS INSIG1 RBP7 C1QL2 KLK6 TTC9 RNF24 CYP7B1 DNER KLK5 PPIF NOXO1 CARD6 ITGB2 SRRM2 EPS8 C1orf116 LMO4 AGAP1 PLAAT3 RPS27L SERPINB3 RSL1D1 TNFRSF11A RASAL2 RRAGD SFRP1 TTLL4 VAPA MAP1S OSER1 HSD11B1 PIK3IP1 PALS1 CXCR4 LRRC8B PCDH1 GTF2B SESTD1 ARRDC3 B3GNT3 LY6D TC2N DDIT3 CXCL16 TMF1 SAR1B NOP53 ZBTB43 PPTC7 C6orf15 WFDC2 EIF1 TNIP3 B3GNT5 CISH HNRNPH3 RCC1 SLC6A14 CITED2 CLDN10 RABGAP1L NCCRP1 ERO1A RNF223 CTSS TMPRSS2 SNX8 JMJD6 ROPN1B EIF3E H2BC5 CCL20 CHI3L2 RASGEF1B GUCY1A1 FUT2 PPP1R15A EIF1B VGLL1 RPP25 GRHL1 NEURL3 RGS10 TLE1 IRS2 SAA4 SOAT1 PI3 COTL1 LY96 GK5 SDC4 SYNJ2 GOLPH3L WDR45B USP12 SH3BP5 DEDD2 TFCP2L1 RNMT RPL23A TXNIP TCN1 COXFA4L3 SCGB2A1 RGMA GIPC1 S100A8 PTPRK SERPINB4 MUC16 RPL36AL PADI2 KRT23 ABL2 CPEB4 H2AC6 RIPK2 PGD COPZ1 AFDN MCFD2 SLC39A8 FGFBP1 DEFB4A CRABP1 CD164 SLC3A2 CAST GLIPR2 RIOK3 LRRFIP2 ARRDC2 PDE4B JUN TTYH1 MAP3K13 CA8 ZNF562 AEN SLC43A3 RNF145 MUC5B C4BPB TMOD1 SLPI RHEB C1orf198 PID1 PTCHD1 FAM43A GPAT3 RGCC PLAAT1 TAF1D AIF1L NECTIN4 CALML5 CCDC59 FUT6 MXD1 ANKRD36C ILF2 SHTN1 HLA-B RASSF1 SQSTM1 CALB2 PPP1CB APCDD1L AQP5 ISG20 LURAP1L MAFF IFRD1 ITPRID2 MELTF GABRE UBE2D3 SH3YL1 SLC25A37 UBXN1 RAB5IF DDX21 MARCO CTSV S100A1 NDRG2 RHBDL2 FTH1 AZGP1 CXCL5 MYZAP LPIN1 ZG16B SMIM22 FBLN5 IGF2BP2 RHCG ELF5 ZFAND6 CFLAR CMTM7 HDAC9 CARHSP1 CHKA TMCO4 KYNU COBL B2M SMOC1 MALL C6orf132 SH3BP2 ELOC PIGR CDC42EP1 IFT172 ZNF706 CD24 SAP18 CSF2RA SF3B3 MEIS2 MESP1 SDCBP2 REEP3 UBE2H FDCSP ATL2 C21orf91 AARD SKAP2 ATF3 PITPNC1 ATP1A1 NET1 SPCS2 ACP1 CDCP1 WFDC3
Column: 42003_2021_2201_MOESM4_ESM.xlsx-Supplementary_Data_10-Unnamed_6
Caption: from the embryo, neonate, puberty, and pregnancy were identified in a public database (Fig. **1**)  Supplementary Data 1–11

Genes (357): MPZL1 SERINC3 CXCL2 RPSA SLC27A1 RPLP0 HBEGF CSN3 ANXA8L1 EEF1A1 RORA SNTA1 SPAG9 IER5 TNK2 APOD BIN1 MFGE8 S1PR2 RPS24 ST14 CDC42EP3 RASA2 RNPEP CKMT1A DEPDC7 MPDU1 EIF3F RAC3 ACSS1 ARL4A TALDO1 CELSR2 FAM107B PKIG CCDC34 SH2D4A GNG5 DUSP8 LAD1 PPP2CA HMGB2 WEE1 ITPR2 PKN1 N4BP1 MGST1 SPNS3 DOCK9 HEY1 RPS23 CLIC6 RFTN1 RPLP2 ARHGEF6 PLB1 ALDOC ETFA SLC15A2 KLF7 RPS7 GRPEL2 SPINT1 IMPA2 NRARP ZSWIM4 LBP RPS10 ZC3H12A TRAF4 RPS28 HOMER2 RASGEF1C PMF1 CLU PTGES TGFB3 RPS20 SLC1A1 SLC5A8 RPS26 C19orf53 CHPT1 ANGPT1 SPP1 RPL17 TRIM46 RAB25 SMOX RPL7A C11orf96 RSPO1 IRX1 LYPD3 CSF3 CEL RNF19B CTSC UBE2C CITED4 TOP2A REEP5 RAMP1 TXNDC16 RPL35 TMCC3 SMAGP PTP4A2 PRDX4 RPS5 MET TAF10 UBE2F TCF7L2 CHMP4C DCXR SSR4 KRTCAP2 DBI TUFT1 ESYT3 RAB11FIP1 RPL6 PCBP2 CKMT1B PPL RFK GPRC5A PPP1R2 CDK1 FUT9 CHST1 NFE2L3 ZNRF2 FRAT2 RPL27A RPS9 RPL4 LRRC59 TF ATP2B1 BIRC5 LAS1L PLIN2 ABHD11 CDH1 STAP2 RPL28 BSPRY PDXK CHIC2 OGFRL1 TKT IQGAP1 TUBB2B MARVELD2 NCOA7 RHOU ETS2 TTPA TSPAN8 SCARB1 CST3 CLCN3 XDH LALBA RPL37 DHX32 SCNN1B CCK PMF1-BGLAP RPL13A BTG1 AGT EDN1 CORO2A ENPP3 WSB2 EFHD2 CHCHD7 SPC24 PGLS GALNT3 LIF B4GALT1 ASRGL1 COL9A1 ACAP2 TRIM47 IRGQ PDE9A RRAS2 RB1 NFKBIA RALB RPL8 PTPN18 MCL1 FKBP5 ORMDL2 FKBP3 CYTIP CCRL2 SCARA5 RPL5 TSPAN33 HIVEP3 TNF MARVELD3 PDLIM1 BEND5 RPL12 TEAD4 PBK NOTCH1 PLCG2 RPS3 DAPK1 SBSN STK39 CADM4 TMPO DMKN GMDS ARRDC1 RPL18A RPL3 CYBA MFSD6 CGNL1 RREB1 RPS8 ME1 RPS4Y1 CRY1 GM2A CRABP2 RPL39 PLA2G12A MRPL14 EGLN3 FAR1 EPHB3 LIPA BEX4 BDH1 NUDT4 PAICS CHCHD10 F2RL1 DUSP5 CMAS RPL11 CDCA3 RPL10A HEBP1 CPE TRPS1 CDCA8 CA2 MAPK13 GPX4 TACSTD2 CHCHD5 ITM2B RPS21 PKP2 HELLS RAB4A MGAT4A DOCK8 INHBB GMNN CIDEA CTSH BCL2L15 RPS14 SLC39A14 RPL23 IRX3 UBD CP LIG1 XBP1 LRG1 ISOC1 WNT5B GGH TP53BP2 ANXA8 CKS1B CLMN TMC4 TOM1L1 GNE LSM6 TGFB2 CD82 TMOD3 RORC MAPKAPK3 GCA NDFIP2 ATP1B1 HILPDA NTN1 RPS11 CENPW NDUFC2 CKS2 EEF1B2 ORAI1 TJP3 FCGBP MUC20 PGLYRP1 CLIC1 FABP5 SOWAHB EHD4 CDC42SE1 RPS18 SYNGR1 RPL37A RPL10 IGFBP5 SLC13A2 BIK SCD RPS25 NUS1 IDH2 SULF2 FADS1 TSPAN15 PFDN1 BSG HHIPL2 BTN1A1 PAM16 BASP1 PPP1CA USP43 THSD4 HDGF HDDC2 PGP CD81 RPS15A FAM110C TBCC ATP11A CCND1 PARD6B KRT8 FXYD3 SLCO1A2
Column: 42003_2021_2201_MOESM4_ESM.xlsx-Supplementary_Data_10-Unnamed_7
Caption: from the embryo, neonate, puberty, and pregnancy were identified in a public database (Fig. **1**)  Supplementary Data 1–11

Genes (20): RPS27L TGM2 TSPAN13 ALCAM KRT19 FOXA1 COX17 POMP RAB27B STC2 AREG CLDN4 KRT8 PRLR KRT18 SLC7A2 MLPH UBL5 CLDN7 SPINT2
Column: 42003_2021_2201_MOESM4_ESM.xlsx-Supplementary_Data_10-Unnamed_8
Caption: from the embryo, neonate, puberty, and pregnancy were identified in a public database (Fig. **1**)  Supplementary Data 1–11

Genes (211): TMEM208 EDF1 KRT80 ACADSB TM4SF18 MYL12A PSME2 CRABP2 CIAO2B CP SH2D4A PAPOLA NDUFV2 LMCD1 FSTL3 DEFB1 PSMD8 CYB5A IRS1 RAD23B TMSB4X INHBB TPD52 CALM2 PLOD2 PSMC4 MS4A7 AKR7A3 TTC39A ANXA2 CYSTM1 ISG15 FILIP1L TSPAN5 SMIM22 MGLL FAM174B FTL CAPG KRT10 RBM47 TGFB2 CHMP4B MYL12B TFPI ATP6V0B TSPAN15 INPP4B TMEM156 SLC3A2 RND3 CHMP5 HSBP1 TMEM45B PLK2 PRSS23 AGR3 CAPN8 EREG ATP5MK JPT1 MYO6 NECTIN2 LYPD6B BLVRB CRB3 CARHSP1 BSPRY BIK LAMTOR5 TCIM KLHL5 RHOH AR PLAUR SAT1 ANKRD30A CEACAM6 SCCPDH BZW1 HSP90AA1 RBCK1 RHOBTB3 TMBIM6 IL32 RND1 TBX3 CFD NECTIN4 SKP1 AZGP1 RAB5C HES4 SNX10 HSPB1 GPRC5A MAL2 RAB11FIP1 SNU13 PTHLH KLF4 CCND1 XBP1 PSMA3 EIF4EBP1 ANXA3 NTN4 SELENOM LURAP1L CD24 NOL7 GPR160 CA12 PRR13 PHB1 FBP1 ERO1A PSMB3 CLIC1 SLC44A4 REEP6 ORM1 RHOV DUSP4 MYL6 DSTN CDA CD99 ETFA NUDC GALNT6 TPBG VSIG2 LIMCH1 AURKAIP1 SELENOK TM4SF1 EFHD1 ATP1B1 BIRC3 GOLM1 SLC39A6 EDN1 C19orf33 PRR15 UCP2 CCN1 JTB SVIP PKIB LRRFIP1 HSPB8 COXFA4L3 GADD45B EZR SULT2B1 DCDC2 STEAP4 TOX3 S100P ELF3 STC1 ABRACL SAP18 ALDH2 SDR16C5 TFF3 ISG20 GDF15 BAG1 SERP1 RASEF SPTSSB CIB1 PTGR1 ORM2 GOLT1A ARPP19 EPB41L4B HGD ATP6V0E1 MISP BATF BUD31 ARHGAP29 UBC SUSD3 OAZ1 ELOVL5 SYTL2 CYCS MACC1 AFF3 GNL3 UGCG MGST1 CHCHD2 QPRT AGR2 PMAIP1 TFAP2B DEGS2 TMC5 ELOC REEP5 CHMP2A KMO POLR2K RHEB TFAP2A SPDEF
Column: 42003_2021_2201_MOESM4_ESM.xlsx-Supplementary_Data_10-Unnamed_9
Caption: from the embryo, neonate, puberty, and pregnancy were identified in a public database (Fig. **1**)  Supplementary Data 1–11

Genes (149): AGTR1 BTF3 FGFR2 UPK2 GDE1 RAB25 PGLS PKIG MRPL14 MTMR7 TACSTD2 GPX3 ITIH5 ATP5PF LY6D GIPC2 PGR COX5A CD164L2 FAM43A RASGRF1 CDO1 NDUFA7 NDUFC1 CD200 CYB561 DAP UQCR10 MRPL52 RPS28 DKKL1 CD82 CAPSL FUCA1 LASP1 ARG2 MSX2 RPL11 SLC5A5 CXCL17 PLAC8 PTN UQCR11 TRAPPC6A COX7A2 GPSM3 NDUFA6 PSMB8 PROM1 PNRC1 RAC1 HPCAL1 CLDN3 RPL39 AQP5 ENHO QSOX1 ATP5F1D C1orf210 EEF2 CHCHD10 SLC12A2 UQCRHL TMEM86A COX6A1 TMED3 AGPS PRDX6 TMC4 PARK7 GSR COX4I1 TOMM7 CMTM8 CITED1 ATP5IF1 TMPRSS2 TMEM54 FBXO6 COX6B1 NDUFB11 UBXN1 ADAM10 S100A6 PRDX5 HAGH TSPAN1 ETFB DDT PHYH ATP5F1C PDLIM2 FOLR2 PRDX2 NEK7 F3 TEAD2 RPS11 CMPK1 WNT4 HP TSPO CD164 RPS18 ARPC1B PSMB9 RNH1 LY6E AVPI1 KRT7 CLDN10 ATP5MF VILL TMEM176A ZNF664 SMAGP RPL23 RPL18A TAP2 SRP14 COX8A IDO1 R3HDML NDUFA13 PSMB1 VDAC1 WFDC2 MBOAT1 BSG GUK1 COL8A1 GIPC1 NUPR1 ATOX1 NDUFV3 RPL13A LAMTOR2 ABCC3 GLUL ATP5PD LGALS3 TMEM205 ATP6V1G1 LMO7 CRIP1 RAB3IP DCTN3 COX7B RPL18
Column: 42003_2021_2201_MOESM4_ESM.xlsx-Supplementary_Data_10-Unnamed_10
Caption: from the embryo, neonate, puberty, and pregnancy were identified in a public database (Fig. **1**)  Supplementary Data 1–11

Paper: PMC8172904
